Gene lists read by software from the paper's tables and supplementary files (Rummagene). Names were converted to human gene symbols, whatever the organism studied; row order is not kept.

Genes (1619): AAMDC ABCA3 ABCC3 ABHD11 ABHD2 ABRACL ACHE ACP1 ACP5 ACTB ACTG1 ACTN1 ACTN4 ADAM15 ADGRF1 ADGRF5 ADIRF ADM ADRB2 ADRM1 AGER AGR2 AGR3 AHI1 AHNAK AHR AK1 AK2 AKAP13 AKAP9 AKR1B1 AKR1C2 AKR1C3 ALCAM ALDH1A1 ALDH2 ALDH3B1 ALDOA ALPL AMD1 ANAPC11 ANK3 ANKRD11 ANKRD28 ANKRD36C ANP32B ANTKMT ANXA1 ANXA11 ANXA2 ANXA3 ANXA4 ANXA5 AP1S1 AP2M1 AP2S1 AP3S1 APCDD1 APH1A APLP2 APOC1 APOD APOE APP APRT AQP1 AQP3 AQP4 AQP5 AREG ARFGEF3 ARHGAP5 ARHGDIB ARIH1 ARL4A ARL6IP1 ARL6IP4 ARLN ARMC10 ARPC1A ARPC1B ARPC3 ARSD ASAH1 ASAP1 ASCC2 ASNS ASPH ASPHD1 ASS1 ATF3 ATF4 ATG12 ATP11A ATP1A1 ATP1B1 ATP5F1B ATP5F1C ATP5F1D ATP5F1E ATP5IF1 ATP5MC3 ATP5ME ATP5MF ATP5MJ ATP5PD ATP5PF ATP6AP1 ATP6AP2 ATP6V0B ATP6V0E1 ATP6V1D ATP6V1F ATP6V1G1 ATRAID AUP1 AURKAIP1 AZGP1 B2M B3GNT7 B4GALT1 BAG1 BAG3 BAIAP2 BASP1 BAZ1A BBLN BCAM BCAP31 BCAT1 BCL7C BET1 BEX2 BEX3 BEX4 BID BIRC3 BLVRA BNIP3 BNIP3L BRI3 BRIX1 BSG BST2 BTF3 BTG1 BTG2 BTG3 BUD23 BUD31 BZW1 C11orf96 C12orf75 C14orf119 C16orf89 C19orf33 C19orf53 C1QA C1QB C1QBP C1orf116 C1orf122 C2 C3 C4BPA CA2 CACNA2D2 CACYBP CADM1 CALD1 CALM1 CALR CALU CAMK2N1 CANX CAP1 CAPN1 CAPN12 CAPN13 CAPN8 CAPS CAPZA2 CARD16 CARHSP1 CASP4 CAT CAV1 CAVIN1 CAVIN3 CBX3 CCDC167 CCDC186 CCDC47 CCDC85B CCL2 CCL20 CCL3 CCL4 CCM2 CCN1 CCN2 CCND1 CCNI CCNL1 CCPG1 CCT2 CCT3 CCT5 CCT6A CD164 CD24 CD36 CD44 CD47 CD52 CD55 CD59 CD63 CD74 CD81 CD9 CD99 CDA CDC25B CDC42EP1 CDC42EP5 CDC50A CDK2AP2 CDK4 CDKN2A CDS1 CEACAM5 CEACAM6 CEBPA CEBPB CEBPD CELF2 CERS4 CES1 CFL1 CFLAR CH25H CHCHD10 CHCHD2 CHCHD7 CHD6 CHI3L1 CHLSN CHMP4B CHP1 CHPF CHURC1 CIB1 CIMAP1B CIRBP CISD2 CITED2 CKB CKLF CKS1B CLDN1 CLDN10 CLDN18 CLDN3 CLDN4 CLDN7 CLEC2B CLIC1 CLIC3 CLIC6 CLPTM1L CLTB CLU CMPK1 CMTM3 CNIH1 CNIH4 CNOT2 CNPY2 COA3 COA4 COA6 COA8 COL1A1 COMT COMTD1 COPS6 COPZ1 CORO1B COTL1 COX14 COX20 COX5A COX5B COX6A1 COX6B1 COX6C COX7A2 COXFA4L3 CP CPD CPE CPM CPNE1 CRABP2 CRACR2B CREB3L1 CRIP1 CRLF1 CRTAC1 CSF1 CSF3R CSNK2B CSRNP1 CST3 CST6 CSTA CSTB CTBP2 CTDSP2 CTNNB1 CTSA CTSB CTSC CTSD CTSE CTSH CTSS CTSZ CTTN CUTA CXADR CXCL1 CXCL14 CXCL17 CXCL2 CXCL3 CXCL8 CXXC5 CYB5A CYB5R3 CYBA CYBRD1 CYC1 CYCS CYP1B1 CYP4B1 CYSTM1 DAAM1 DAD1 DAP DAP3 DAPK1 DBI DCTPP1 DCXR DDIT4 DDOST DDT DDX17 DDX24 DDX5 DEDD2 DEFB1 DERL1 DGUOK DHCR24 DHODH DHRS3 DHRS7 DLC1 DMAC1 DMBT1 DMKN DNAJB1 DNAJC12 DNAJC2 DNM3 DNTTIP1 DPM3 DPP4 DPP7 DRAM1 DRAP1 DSG2 DSP DSTN DTYMK DUOX1 DUOXA1 DUS1L DUSP1 DUSP23 DUSP4 DUSP5 DUSP6 DUT DYNLL1 DYNLT3 EAPP ECE1 ECH1 EDF1 EEF1A1 EEF1AKMT2 EEF1B2 EEF1D EEF2 EEIG1 EFEMP1 EFHD2 EFNA1 EGFL7 EGFR EGLN3 EGR1 EHF EIF1AX EIF1AY EIF2AK1 EIF2S1 EIF2S2 EIF3B EIF3E EIF3H EIF3I EIF4EBP1 EIF5 EIF6 ELF3 ELK3 ELL2 ELOB ELOC EMP1 EMP2 EMP3 ENO1 ENSA ENY2 EPAS1 EPCAM EPHA2 EPHX1 EPS8 EREG ERG28 ERGIC1 ERH ERO1A ERRFI1 ESPN ESYT2 ETHE1 ETS2 ETV1 ETV5 EZR F12 F3 FABP4 FABP5 FAM114A1 FAM120A FAM120AOS FAM162A FAM174A FAM174C FAM177A1 FAM3C FAM50A FAM89B FAS FASN FBL FBXO2 FBXO32 FBXW5 FCER1G FCGRT FDX1 FGB FGFBP1 FGFR2 FGGY FHL2 FIBP FILIP1 FIS1 FKBP3 FKBP4 FLNC FLRT3 FN1 FOLR1 FOS FOSB FOXA2 FOXP1 FSCN1 FTH1 FTL FUCA1 FXYD3 FXYD5 G0S2 GADD45A GADD45B GADD45G GADD45GIP1 GALNT6 GAMT GAPDH GAS6 GCHFR GCLC GCNT3 GDF15 GDI2 GFUS GGCT GHITM GIPC1 GKN2 GLCCI1 GLRX GLRX3 GLUL GMDS GNAQ GNAS GNB2 GNG5 GOLM1 GOLT1A GPAA1 GPAT4 GPC1 GPI GPRC5A GPX1 GPX3 GRN GSN GSTA4 GSTK1 GSTP1 GSTZ1 GTF2I GTF3A GTF3C6 GUCY1A1 GUK1 GUSB H1-0 H1-2 H2AC6 H2AJ H2AZ1 H2AZ2 H2BC5 H3-3A H4C3 HACD3 HAX1 HBB HEBP2 HECTD1 HES1 HES4 HEXIM1 HHIP HIGD2A HILPDA HINT1 HIPK2 HLA-A HLA-DMA HLA-DPA1 HLA-DPB1 HLA-DQA1 HLA-DQB1 HLA-DRA HLA-DRB1 HLA-DRB5 HM13 HMGA1 HMGA2 HMGB3 HMGCS1 HMGN1 HMGN3 HNMT HNRNPA1 HNRNPC HOPX HOXB2 HOXB7 HOXD1 HP HPCAL1 HPGD HS3ST1 HSBP1L1 HSD17B10 HSD17B11 HSD17B4 HSD17B6 HSF1 HSP90AA1 HSP90AB1 HSP90B1 HSPA1A HSPA1B HSPA5 HSPA8 HSPB1 HSPD1 HSPE1 HSPH1 HTATIP2 HYAL2 ICAM1 ICAM4 ID1 ID2 ID3 ID4 IDI1 IER2 IER3 IFI16 IFI27 IFI27L2 IFI44 IFI44L IFI6 IFITM2 IFITM3 IFNGR2 IFRD1 IFRD2 IFT22 IFT57 IGFBP2 IGFBP3 IGFBP7 IL20RB IL32 IL33 ILF2 INSIG1 INTS6 IRAK1 IRF1 IRF2BP2 IRF7 IRX2 IRX3 ISG15 ITGA1 ITGA2 ITGA3 ITGAE ITGAV ITGB1 ITGB1BP1 ITGB4 ITGB6 ITGB8 ITM2C JPT1 JTB JUN JUNB JUND KCNJ15 KDELR2 KDELR3 KIF5B KIN KLF2 KLF4 KLF6 KNOP1 KPNB1 KRT10 KRT15 KRT18 KRT19 KRT7 KRT8 KRTCAP2 KRTCAP3 KTN1 LAD1 LAGE3 LAMP1 LAMP2 LAMP3 LAMTOR2 LAMTOR4 LAMTOR5 LAPTM4A LAPTM4B LCN2 LDAF1 LDHA LDHB LDLR LEMD1 LGALS1 LGALS3 LGALS3BP LGALS9 LGMN LIMCH1 LLPH LMAN2 LMNA LMO3 LMO7 LPCAT1 LPP LRIG3 LRRC23 LRRC36 LRRC59 LRRFIP1 LRRK2 LSM1 LSM2 LSM4 LSM5 LSM7 LSM8 LSR LTAP1 LTF LURAP1L LY6D LY6E LY96 LYN LYPLA1 LYZ MACC1 MACROH2A1 MAD2L2 MAFB MAFF MAGED2 MAL2 MALL MALSU1 MANF MAP1B MAP2K2 MAP3K13 MARCKS MARCKSL1 MAST4 MBIP MBNL1 MBOAT2 MBOAT7 MCL1 MCRIP2 MCTS1 MDFIC MDH2 MDK MDM2 MEA1 MECOM MESP1 MET METRN METTL26 METTL5 METTL9 MFSD2A MGAT4B MGLL MGP MGST1 MGST3 MID1IP1 MIDN MIF MISP MLEC MLF2 MLPH MMP7 MORF4L1 MORN2 MPC1 MPC2 MPG MPLKIP MPZL2 MRFAP1 MROH6 MRPL12 MRPL13 MRPL14 MRPL15 MRPL17 MRPL21 MRPL24 MRPL3 MRPL33 MRPL36 MRPL37 MRPL41 MRPL51 MRPL52 MRPL55 MRPL9 MRPS12 MRPS15 MRPS16 MRPS21 MRPS31 MRPS33 MRPS34 MRPS6 MSLN MSMO1 MSRB1 MT-ATP6 MT-CO1 MT-CO2 MT-CO3 MT-ND1 MT-ND2 MT-ND3 MT-ND4 MT-ND4L MT-ND5 MT1E MT1F MT1X MT2A MTA1 MTDH MTHFD2 MTPN MTX1 MUC1 MUC4 MUC5B MX1 MYADM MYDGF MYL12A MYL12B MYL6 MYL9 MYO1B MYO6 MZT2A MZT2B N4BP2L2 NAA10 NACA NAMPT NAP1L1 NAPRT NAPSA NARF NAXE NBDY NBEAL1 NBL1 NCOA7 NDFIP1 NDRG1 NDUFA5 NDUFAB1 NDUFAF8 NDUFB1 NDUFB10 NDUFB11 NDUFB2 NDUFB4 NDUFB9 NDUFS5 NDUFS6 NDUFS8 NDUFV2 NEBL NECAB1 NECTIN4 NEDD4L NEDD8 NEDD9 NEK6 NENF NET1 NEU1 NFIA NFIC NFIX NFKBIA NFKBIZ NHERF2 NHP2 NICOL1 NINJ2 NIPSNAP2 NKX2-1 NME1 NME3 NME4 NNMT NOL3 NONO NPC2 NPDC1 NPM1 NPM3 NQO1 NR4A1 NRGN NRP2 NTHL1 NTN4 NUCB2 NUCKS1 NUDT1 NUDT14 NUDT22 NUDT4 NUDT8 NUP107 NUPR1 OAS1 OCIAD1 OCIAD2 ODC1 OLA1 ONECUT3 OST4 OSTC P3H2 P4HA2 P4HB PABPC1 PAFAH1B3 PAICS PAIP1 PARK7 PARP14 PCNP PCSK1N PDAP1 PDCD5 PDCD6 PDE4C PDE4D PDIA3 PDIA4 PDIA6 PDLIM1 PDLIM2 PDLIM4 PDXK PDZD11 PDZK1IP1 PEBP1 PEBP4 PEG10 PERP PFDN2 PFDN4 PFKFB3 PFKL PFKP PFN1 PFN2 PGAM1 PGC PGK1 PGLS PGM2L1 PGP PGRMC1 PHACTR2 PHB1 PHIP PHLDA1 PHLDA2 PHLDA3 PID1 PIGR PITX1 PKIB PKM PKN1 PKP3 PLA2G10 PLA2G1B PLAAT3 PLAC8 PLAT PLAU PLAUR PLD3 PLEC PLEKHA1 PLEKHA5 PLLP PLOD2 PLP2 PLPP2 PMAIP1 PMEPA1 PMM1 PNISR PNPLA2 PNRC1 POLR2H POLR2J POLR2J3 POLR2K POMP PON2 PON3 POP7 PPA1 PPDPF PPIA PPIB PPIC PPM1G PPP1CA PPP1CB PPP1R10 PPP1R14B PPP1R14C PPP1R15A PPP1R1B PPP1R35 PPP2R3C PPP4C PRDX1 PRDX2 PRDX4 PRDX5 PRELID1 PRELID3B PRKAR1A PRMT1 PRR15L PRRG4 PRSS22 PRSS23 PRSS8 PSCA PSMA3 PSMA7 PSMB1 PSMB2 PSMB3 PSMB4 PSMB5 PSMB6 PSMB9 PSMC1 PSMC2 PSMC5 PSMC6 PSMD1 PSMD11 PSMD4 PSMD7 PSMD8 PSMG3 PTGES3 PTGS2 PTMA PTMS PTP4A1 PTP4A2 PTPN13 PTPRE PYCARD PYCR1 PYGL QSOX1 RAB10 RAB11A RAB11FIP1 RAB13 RAB1A RAB25 RAB27B RAB2A RAB31 RAB32 RAB34 RAB3IP RAB5IF RABAC1 RAC1 RAC3 RACK1 RAD23A RAD23B RALA RALGAPA2 RALY RAMP1 RAN RANBP1 RAP1B RASD1 RASGRF1 RBCK1 RBM17 RBM25 RBM8A RBPMS RCN1 RCN2 REEP6 RER1 REX1BD RGCC RGS10 RGS16 RGS2 RHEB RHOB RHOBTB3 RHOC RHOD RHOF RHOV RNASE1 RNASET2 RNF181 RNF187 RNF213 RNF7 ROMO1 RPL10 RPL10A RPL11 RPL12 RPL13 RPL13A RPL14 RPL15 RPL17 RPL18 RPL18A RPL19 RPL21 RPL22 RPL23 RPL23A RPL24 RPL27 RPL27A RPL28 RPL29 RPL30 RPL31 RPL32 RPL34 RPL35 RPL35A RPL36 RPL36A RPL36AL RPL37 RPL37A RPL38 RPL39 RPL39L RPL4 RPL41 RPL6 RPL7 RPL7A RPL8 RPL9 RPLP0 RPLP1 RPLP2 RPN2 RPS10 RPS11 RPS12 RPS13 RPS14 RPS15 RPS15A RPS16 RPS17 RPS18 RPS19 RPS19BP1 RPS2 RPS20 RPS21 RPS23 RPS24 RPS25 RPS26 RPS27 RPS27A RPS27L RPS28 RPS29 RPS3 RPS3A RPS4X RPS4Y1 RPS5 RPS6 RPS7 RPS8 RPS9 RPSA RRAD RSL1D1 RTRAF RUSC1 S100A10 S100A11 S100A13 S100A14 S100A16 S100A2 S100A4 S100A6 S100A9 S100P SACK1A SARAF SAT1 SCAND1 SCARB2 SCD SCFD1 SCGB1A1 SCGB3A1 SCGB3A2 SCNN1A SCOC SCP2 SCPEP1 SDC1 SDC4 SDF2L1 SDHC SDR16C5 SEC11C SEC61A1 SEC61B SEC61G SECISBP2L SELENBP1 SELENOH SELENOM SELENOP SELENOW SEMA3B SERBP1 SERF2 SERINC2 SERPINA1 SERPINB1 SERPING1 SERTAD1 SET SEZ6L2 SF3B6 SFN SFT2D1 SFTA2 SFTPA1 SFTPA2 SFTPB SFTPC SFTPD SGK1 SGMS2 SH3BGRL3 SH3BP5 SH3GLB1 SHARPIN SHISA3 SIGIRR SIPA1 SKAP2 SLC16A3 SLC16A5 SLC22A31 SLC25A37 SLC25A39 SLC25A4 SLC25A6 SLC2A1 SLC2A4RG SLC34A2 SLC39A4 SLC39A8 SLC4A11 SLC50A1 SLC52A2 SLC5A3 SLC60A1 SLC67A1 SLC68A1 SLCO3A1 SLIRP SLPI SLX9 SMAD1 SMARCA4 SMC3 SMC4 SMCO4 SMDT1 SMIM30 SMS SNF8 SNRNP25 SNRPB SNRPD1 SNRPE SNRPG SNU13 SNX25 SNX3 SNX6 SOCS3 SOD1 SOD2 SOD3 SORBS2 SOX2 SOX4 SPAG4 SPATS2L SPCS1 SPCS2 SPDEF SPINK5 SPINT1 SPINT2 SPP1 SPRR1B SPSB2 SPTBN1 SPTSSA SQLE SQOR SQSTM1 SRD5A3 SRGN SRM SRP54 SRP72 SRPK1 SRSF5 SRSF9 SSBP1 SSR1 SSR2 SSR3 SSR4 SSU72 ST14 ST3GAL1 ST3GAL4 STAT1 STAT3 STEAP1 STEAP2 STEAP4 STK17A STMN1 STMN3 STMP1 STOM STOML2 STUB1 SUB1 SUGT1 SULF1 SULT1A1 SUMF2 SUMO2 SUMO3 SURF4 SUSD2 SVIL SYNE1 SYNE2 SYNGR2 SYPL1 TACC1 TACSTD2 TAF10 TAF1D TAGLN2 TALDO1 TANC2 TARS1 TATDN1 TBC1D17 TBCA TC2N TCEA1 TCEA3 TCIM TCN1 TESC TEX9 TFAP2A TFF3 TFG TFPI TFPI2 TGFBR2 TGM2 TIMCC TIMM13 TIMM9 TIMP1 TIMP3 TINAGL1 TIPARP TKT TLE4 TLE5 TM4SF1 TMBIM1 TMBIM4 TMBIM6 TMC6 TMC8 TMCO1 TMED10 TMED2 TMED3 TMED4 TMED9 TMEM106C TMEM123 TMEM125 TMEM134 TMEM141 TMEM147 TMEM14A TMEM14B TMEM150C TMEM160 TMEM165 TMEM167A TMEM176A TMEM176B TMEM183A TMEM208 TMEM243 TMEM258 TMEM45A TMEM45B TMEM54 TMEM59 TMEM64 TMEM98 TMPRSS4 TMSB10 TMSB4X TMT1A TMUB1 TMX4 TNC TNFAIP2 TNFRSF12A TNFRSF1B TNFRSF21 TNFSF10 TNIP1 TNNC1 TNNC2 TNNT1 TNS1 TOB1 TOMM20 TOMM7 TOP1 TOX3 TPD52 TPD52L2 TPI1 TPM3 TPM4 TPPP3 TPT1 TRAF4 TRAF7 TRAM1 TREM1 TRIB1 TRIM2 TRIP6 TRIR TRMT112 TRPM8 TRPS1 TSC22D1 TSC22D3 TSC22D4 TSPAN1 TSPAN13 TSPAN4 TSPYL1 TSR3 TSTD1 TTC39A TUBA1A TUBA1B TUBA1C TUBA4A TUBB TUBB2A TUBB4B TUSC3 TXN TXNDC17 TXNIP TXNL4A TXNRD1 TYMP TYROBP UBA52 UBB UBC UBE2C UBE2D2 UBE2E3 UBE2F UBE2I UBE2K UBE2L3 UBE2L6 UBE2S UBE2V2 UBL3 UFD1 UGDH UNC93B1 UPP1 UQCC2 UQCC3 UQCR10 UQCRH UQCRQ UTRN VAMP2 VAMP5 VAMP8 VAPA VDAC1 VDAC2 VEGFA VEPH1 VIM VKORC1 VMP1 VOPP1 VPS28 VPS29 VSIG2 VSIR VSTM2L VTI1B VWA1 WARS1 WDR11 WDR45B WFDC2 WFDC3 WIF1 WSB1 XBP1 YBX1 YBX3 YEATS4 YIF1A YKT6 YPEL3 YWHAB YWHAE YWHAG YWHAQ YWHAZ ZC3H15 ZDHHC4 ZFAND2A ZFP36 ZFP36L1 ZFP36L2 ZG16B ZKSCAN1 ZNF117 ZNF385B ZNF503 ZNF593 ZNF706 ZNHIT1
Column: 12885_2022_10317_MOESM4_ESM.xlsx-Multiple_groups-Supplementary_Table_2_List_of_differentially_expressed_genes_specific_to_malignant_lung_cancer_cells

Genes (5): ACTB ASS1 CEACAM5 HMGB3 PLAU
Column: 12885_2022_10317_MOESM3_ESM.xlsx-SuppleTable1-Supplementary_Table_1_Predesigned_primers_for_targeted_polymerase_chain_reaction_PCR
Caption: Real-time PCR was performed in a 96-well reaction plate (HSP960**1**)  Additional file 3: Supplementary Table 1. Predesigned primers for targeted polymerase chain reaction (PCR)

Paper: PMC9673386 (part 2 of 2)
